Paper: PMC2955869
Source: Rummagene, which extracts columns of genes from supplementary tables. Genes are given as human symbols even where the study used another organism, and not in the table's order.

Column: v1.xml-Table_2-Gene
Genes (10): PER2, NPAS2, BMAL1, PER1, PER3, CRY2, TIMELESS, CSNK1E, CLOCK, CRY1
